Paper: PMC11076401
Source: Rummagene, which extracts columns of genes from supplementary tables. Genes are given as human symbols even where the study used another organism, and not in the table's order.

Column: 10048_2024_Article_745.nxml-Table_2-GENE
Genes (6): B3GALNT2 FKRP FLVCR1 LAMA2 POMK POMT1
